Paper: PMC9932082
Gene lists read by software from the paper's tables and supplementary files (Rummagene). Names were converted to human gene symbols, whatever the organism studied; row order is not kept.

Column: 41419_2023_5653_MOESM6_ESM.xlsx-raw-Gene_names
Caption: DNALI1 interacting proteins in the human sperm
Genes (42): ACP3, ARG1, ATP5F1A, ATP5F1B, AZGP1, BLMH, CASP14, CAT, CLU, CSTA, DCD, DNAH1, DNAH12, DNALI1, DSG1, DSP, EEF1G, FCGBP, GAPDH, GGCT, GSDMA, HBA1, HSP90AA1, HSP90B1, HSPA2, HSPA5, JUP, KPRP, LDHC, LTF, LYZ, OLFM4, PIP, S100A8, SBSN, SEMG2, SERPINB12, SERPINB3, TGM3, TUBA3E, TUFM, UMOD
